Paper: PMC3690947 (part 3 of 3)
Source: Rummagene, which extracts columns of genes from supplementary tables. Genes are given as human symbols even where the study used another organism, and not in the table's order.

Column: NIHMS455856-supplement-3.xls-DC_upregulated-Unnamed_1
Caption: under-expressed genes for each of the main eleven lineages, compared to all other lineages (**Supplementary Table 2**)
Genes (213): TMEM231 ADAM23 TRERF1 RGS12 DOCK10 FFAR4 PPFIBP1 PDE4DIP WDR91 PLEKHA1 ZBTB10 PSME2 ST8SIA4 NCKIPSD NET1 FANCL DDR1 HMGCR SLC4A8 TLR3 RASAL2 NOSTRIN CCND1 GPR52 PFKFB3 ZC3H12C ALDH1A2 CCL17 LAPTM4B PTK2 CLU PPP2R3C AVPI1 NFKBIB SH3BP4 FLNB SH3BP1 CCDC88A ARHGAP28 PTMS SLC30A4 NF1 GPR132 ISCU GPR157 SLC25A38 CHUK NCOA7 IL12B ADAM11 POGLUT1 XCR1 PLXDC1 BIRC2 AFTPH MTHFD2 NFE2L1 GDI2 CACNB3 CLIC4 PROCR ADGRG6 EPS15 TBC1D8 ARHGEF6 ARHGAP5 BLOC1S2 ZFC3H1 NEURL1B CBFA2T3 HERPUD1 NUDT17 VHL DPP4 TSPAN33 PKIB ARC CDK14 RAB43 CTNND2 SHB CXCL16 TENT2 FAM149A LACTB DPY19L1 GTF2A1 PLXNC1 POLR3C SLCO5A1 MICAL3 TMEM39A TAPBP HAP1 PSME1 SEMA7A NFKBIE NR4A3 BMP2K CASTOR2 M6PR SLC22A23 DCLRE1A SEPSECS PLPP1 ICAM1 AFDN HMGN3 DSCAM TMEM150C CXCL9 ACVR2A PSMB9 NECTIN1 FSCN1 PPP1R14A ZMYND15 PAXBP1 INSM1 TMEM123 SLC25A25 TRAF1 MREG ZC3H7A DDHD1 STAP2 PHLDB1 TBC1D4 CHKA TSPAN3 SPAG9 PMAIP1 SLC22A5 HIVEP1 NAV1 BATF3 ETV3 SNX22 CTNNA1 TRIM36 RND3 UVRAG GFPT1 VRK2 LAD1 DNASE1L3 SMAD1 FMNL2 PHLPP1 TANK SYNGR2 SPIRE1 RRAD STRIP2 HAVCR2 DAAM1 GLCE HMGCS1 TBC1D9 CYP51A1 DNAJB14 RTN1 CDKN2B TXNDC17 IDI1 TUBB2B JAK2 ERLIN1 TM4SF5 UAP1 DNM1L CCL22 MTMR4 IGSF9 IFI30 PAPSS2 RBPJ ZDHHC23 NR4A2 DBN1 GPR33 GCLC TTC39A CLEC9A ENOX2 SDCCAG8 GNB4 ECE1 NOTCH4 CX3CL1 SLC46A3 SFMBT1 ANPEP JAG1 TMEFF1 BCL2L14 WNK1 TRIP10 ARHGAP22 ZBTB46 IL15RA MYCL SLC33A1 TAMALIN ICOSLG PAK1 ADGRA2 HPS5 RELB RALA PARP8 ROGDI FLT3

Column: NIHMS455856-supplement-3.xls-DC_downregulated-Unnamed_1
Caption: under-expressed genes for each of the main eleven lineages, compared to all other lineages (**Supplementary Table 2**)
Genes (62): ARHGAP4 GALNS IKBKE DGKD KLHL12 FMNL3 GRK6 LGALS9 RASGRP2 MITD1 BIN2 LGALS8 SLC28A2 PKNOX1 RTP4 RNASEL TXNL4B AGPAT2 SIDT2 SMAD3 ARHGEF18 PLEC LBR TPST2 WDR5 HCFC2 DUSP7 CENPO B4GALT7 CD84 PRKAG1 CCDC125 ARHGAP10 ARHGDIB XTBD1 RASA3 TSC22D4 TMEM71 RAC2 PAG1 FBXO9 FBXO31 TSPAN5 CTPS2 SEPHS2 LDLRAP1 ENO1 TSPAN32 WAS WLS CDS2 LPCAT3 SASH3 TCP11L2 ICAM2 DGKZ SMPD1 TMC6 GALNT6 MGAT5 FLI1 STIM1

Column: NIHMS455856-supplement-3.xls-B_upregulated-Unnamed_1
Caption: under-expressed genes for each of the main eleven lineages, compared to all other lineages (**Supplementary Table 2**)
Genes (303): SWAP70 HDAC10 TTC14 PHLPP2 VPS13B TFAM POU2F1 PPCDC BACH2 RTL6 HDAC9 CECR2 BCL11A POU2AF1 CD79A ZBTB37 B3GNT5 CYB561A3 GABPB2 FCRLA RAD17 SLC30A5 TRNT1 CLASP1 MS4A1 PRDM9 DNAJC7 SNX9 CDC25B MGRN1 SPIB BRWD1 RERE SLC1A5 SNX30 ARFGEF2 PXK CABLES2 RSBN1 CACNA1I STRBP TRAK2 TXNDC11 TCF4 OTUD7B CARMIL1 SLC4A7 ARPC5L DENND6A CD55 STRADB PHIP FCHSD2 TUT4 TTPAL SMAP2 BLNK SCD C1GALT1 FCRL5 SFI1 N4BP2L2 MEF2C SYVN1 CAB39L RNF216 NOL7 CCNT2 DGKD OTUB2 PIK3CA IFT140 SNX8 PRKCB IKZF3 AIDA FCRL1 TCF3 TNFRSF13C BTRC CAMK2D LY6D ACSS1 NUP160 MTERF1 CPSF2 TEC CSNK1G3 MT-ND2 B3GNT8 SUPT20H ICAM2 FAM76B DENND4B RAPGEF5 SH3BP5 USP6NL PTGR3 ASH1L OTUD1 BICRA CHRNB1 TLR1 ABHD6 TMOD3 PAX5 GPR18 RASGRP3 RMI1 CD38 ANKHD1 FCMR IGK DHX57 GPD1L CD79B SRCAP PIKFYVE DMXL1 ITPR1 PHKA1 CHCHD10 ITSN2 INSIG2 TUBGCP6 NEIL1 CR2 LYNX1 AKAP12 ZDHHC17 AHCTF1 AFF3 TXNDC16 CNN3 N4BP2 HIP1R VPREB3 B3GNT2 RAB11FIP2 SNX25 BANK1 HINT3 GLCCI1 CTSO ERCC6 BEND5 PML SRPK3 GRPEL2 GGA2 PPM1E KCTD3 LPGAT1 VAV2 PLEKHA2 RRM2B MANEA RALGPS2 EHD2 CACNA1E PRR5 BCL7A SNN YEATS4 SERINC3 EDARADD TRIM7 KMT2A PAFAH1B3 BIN1 MED13 POLM PKIG EIF2AK3 MIF4GD CD22 ANGPTL1 IL5RA TMEM161B MAP3K1 SEMA4B IRAG2 RNF122 NID1 INTS4 DIRAS2 TLR9 KTN1 UCHL3 PCMTD1 TMEM204 NIBAN3 SAV1 IWS1 PIK3C2B RNPC3 CNOT2 MTSS1 ITPR3 TPST1 CXCR5 SERP1 SLF2 NEMP2 TMED8 PGAP1 POC1B MGAT1 CYP39A1 FFAR1 POU2F2 FBXL12 ZC3H12D TRAF5 AFF4 DMAC2 EML4 MDM4 BTK TRIM34 ZNF296 SIPA1 RBM26 MAP4K1 BFSP2 DENND5B CARD11 IBTK ARHGAP17 SNX29 STAC2 LMBRD1 CD72 CNP CLCN3 FGD6 CPM BLK CD180 MYNN MAST4 MBD4 CD200 AKAP5 PRKCE EBF1 CHML CD19 SLC38A9 YTHDC2 PHTF2 FAM43A RTN4IP1 UBLCP1 SCAI LRIG2 SLC9A7 IL9R SCAF11 CCR6 MYO1E MGA CD37 MYO1C SNX2 CSK RFX5 VPS13A SNAP29 CHST3 STT3B BHLHE41 TNFRSF13B WDR47 ZNF318 BCAR3 CERK MACF1 FAM167A FNBP4 POLD4 ERO1B HVCN1 PTP4A3 ETNK1 RFK LIMD1 MCOLN2 HAAO BTLA MALT1 ZMYM5 VARS1 TYW2 FOXP1 VAMP1 CBX7 ELL3 FAR1 IRF4 SBK1 TXNDC5 LAMC1

Column: NIHMS455856-supplement-3.xls-B_downregulated-Unnamed_1
Caption: under-expressed genes for each of the main eleven lineages, compared to all other lineages (**Supplementary Table 2**)
Genes (88): IFNAR2 ITM2C NIBAN1 ABR ST3GAL4 MVB12B RXRA PGM1 EIF4E3 TIMP2 PPM1H CLN8 RAB27A LEPROTL1 PPP1R9B RNF166 CORO1C MARVELD1 GLTP TNFRSF1A DOCK5 PIK3CB ENPP4 HPCAL1 PXN ZYX EFHD2 PTPN12 PAQR7 IL18RAP BCL2L1 GSR RAB3D RAP2A METTL9 DAP RAB8B CCDC88B LASP1 PLOD1 PPT2 SRGAP2 ITPK1 HNRNPLL FOSL2 BMPR2 ELOVL7 LCP2 PRKCH IQGAP2 ARRDC4 OTULINL PARP12 FRRS1 SARAF SMOX RPS6KA1 FXYD5 FLOT1 ACAD8 SLC9A9 NPC2 CLN3 PTGER2 ABHD5 ZFP36L2 QSOX1 AP3S1 ATP11A TNFRSF1B AGRN IFIH1 EMB CLIP1 SPRED2 SELPLG NOCT ARRB2 PHACTR2 JUP SLCO3A1 SH3BP1 VPS26B PAM TBC1D2B FYB1 ACOT7 ATP8B4

Column: NIHMS455856-supplement-3.xls-NK_upregulated-Unnamed_1
Caption: under-expressed genes for each of the main eleven lineages, compared to all other lineages (**Supplementary Table 2**)
Genes (119): CHPF STK32C MYLIP TBX21 NKG7 CTSW PLSCR4 CRIM1 RNF43 SYTL3 KLRK1 FYN ENPP4 PEAR1 KLRD1 AK3 RAD54L2 PIK3R1 ENPP5 DENND2B DAPK2 TSHZ3 ITGA2 CST7 CLDND2 OSBPL5 GRAMD4 PRDM1 GZMA GIMAP5 CLNK VEZF1 PTPN4 LUZP1 DOCK2 CCL5 SIKE1 GOLM1 PRKX STAT4 KCNJ8 OSBPL3 POGK S1PR5 CAMK2N1 LRRC8C SPN ARAP2 PFKP PPM1J UST KLF12 SULF2 CHSY1 KLHL4 STYK1 GEM RNF157 MOSMO CYP17A1 GPR171 EOMES ADAMTS14 JAK1 IL12RB2 GAB3 AOAH KLRC3 TIGIT ADORA2A FASLG SAMD3 SETBP1 AS3MT PRF1 ITGA4 SYTL2 GPX8 GZMB GNPTAB NRARP ATP1B1 UGCG SERPINB9 OXR1 FAM78B GALNT2 GPC1 POLK NCR1 VOPP1 SPRY2 KLRC2 USP25 PDGFB MCAM TXK PREX1 KCNIP3 CDC20B LPIN1 CCR5 NSMAF CNOT12 BAIAP3 CMA1 LGALS1 ELF4 ATP8B2 NSMF NCALD KLRG1 PPP3CC GPRIN3 KLRC1 CUEDC1 RASL12 TBC1D8B PLEKHF1

Column: NIHMS455856-supplement-3.xls-NK_downregulated-Unnamed_1
Caption: under-expressed genes for each of the main eleven lineages, compared to all other lineages (**Supplementary Table 2**)
Genes (35): SIK1 IFNGR2 PTPN6 PNPLA7 TNFAIP8 GM2A BCL9 PIKFYVE FLVCR1 ETS2 SCARB1 IL6R HSD17B11 ABCA3 SLC43A2 IRF2BP2 PLIN3 SREBF2 TSPAN14 BRI3BP ACAP2 SLC39A11 VRK1 ACVR1B GPX1 NARF INSR RETREG1 ARHGEF11 ERLIN1 SGMS1 P2RX4 AK2 CHST15 ADK

Column: NIHMS455856-supplement-3.xls-T4_upregulated-Unnamed_1
Caption: under-expressed genes for each of the main eleven lineages, compared to all other lineages (**Supplementary Table 2**)
Genes (31): ITM2A HSDL1 NDRG2 CTLA4 DDB2 LDB1 PARP3 GPR83 TRIB2 KLHL3 TGFBR3 RCAN3 EPHB6 IFT80 FOXP3 CD5 LRRC32 SYNJ2 ASS1 IZUMO1R RGS16 CHD3 TECPR1 RAB6B SNTB1 FAAH SLC35B3 LRIG1 CD4 NDRG3 TNFRSF4

Column: NIHMS455856-supplement-3.xls-T8_upregulated-Unnamed_1
Caption: under-expressed genes for each of the main eleven lineages, compared to all other lineages (**Supplementary Table 2**)
Genes (30): SLC37A1 HDAC7 CD8A FGF13 SLC12A7 RAPGEF4 F2RL1 AHDC1 THEMIS SLC16A5 SIAH1 FAM78A BCL9L CRIPTO EML5 PIK3CD LYPD6B USP28 CD8B USP36 LRRC8A TANC1 ARL4C SNAI3 PLCXD2 SLC6A19 SLC35G1 TULP3 DNAAF5 TMIE

Column: NIHMS455856-supplement-3.xls-T8_downregulated-Unnamed_1
Caption: under-expressed genes for each of the main eleven lineages, compared to all other lineages (**Supplementary Table 2**)
Genes (40): SYNGR2 SKAP2 RUNX1 USP46 SERINC3 LGMN CYFIP1 RNF11 TMBIM4 GRN CEMIP2 LRRFIP2 ATF6 VAMP8 PIM1 SRGN GNG12 SWAP70 RNF216 MAPKAPK2 TRPS1 UNC119 SAMSN1 MAPRE2 PRR13 EEA1 XBP1 TCN2 MAP3K5 APLP2 LEPROT PSEN2 PLCB3 COPG2 ST8SIA4 NUDT4 KLHL5 CD44 ZBTB7B RGS2

Column: NIHMS455856-supplement-3.xls-NKT_upregulated-Unnamed_1
Caption: under-expressed genes for each of the main eleven lineages, compared to all other lineages (**Supplementary Table 2**)
Genes (48): RMDN2 PODNL1 ATP8A2 TRPM6 ST6GALNAC3 GABARAPL2 IFFO2 SLC27A6 ICOS RORA DENND4C CHAD ACSBG1 RAVER2 ARHGAP10 ITGA1 ATN1 CXCR6 TTC39C CD226 BMP7 ABCB9 PDE11A CAP2 ZAP70 CROT DUSP2 AAK1 CHST2 ZBTB16 CRMP1 CXCR3 IL17RB IL4 PRRT1 TRIP4 IL12RB1 EYA2 LPCAT4 LYSMD2 KCNQ5 NDFIP1 LY6G5B CIART TMEM64 NPAS2 RAB4A BMAL1

Column: NIHMS455856-supplement-3.xls-NKT_downregulated-Unnamed_1
Caption: under-expressed genes for each of the main eleven lineages, compared to all other lineages (**Supplementary Table 2**)
Genes (9): PRCP HIPK2 SNX9 ARL6IP6 GNA12 TSPAN13 VIM DNAJB14 EMP3

Column: NIHMS455856-supplement-3.xls-GDT_upregulated-Unnamed_1
Caption: under-expressed genes for each of the main eleven lineages, compared to all other lineages (**Supplementary Table 2**)
Genes (32): RNF2 PYGB CD163L1 TOX2 ANKRD6 CDH24 SSBP3 ID3 TOX TTLL1 CHCHD3 GFRA1 TGFB3 SPOCK2 DDX19A DHCR7 MEX3B PDCD1 DESI1 HECTD2 PKP4 LZTFL1 HDAC1 ALS2 CLDND1 REXO2 SLC15A1 IKZF2 NRGN GSTP1 FKBP5 SOX13

Column: NIHMS455856-supplement-3.xls-SP_upregulated-Unnamed_1
Caption: under-expressed genes for each of the main eleven lineages, compared to all other lineages (**Supplementary Table 2**)
Genes (1050): ANKRD49 PAFAH1B2 SPNS3 DEF8 B4GALT4 HSD17B10 MED12L DCTPP1 H4C6 KTI12 RNASEH2B TBC1D24 AP4M1 ICA1 COX6B2 IARS1 PTGES3 ACTL6A NIP7 TRIM28 CCNH SKP2 CALCRL ANAPC5 MEIS1 GEMIN6 NEDD4 ANKRD10 AHCY CNIH1 DNMT3B PCNA TIMELESS BCKDK PRDX2 RFC5 MBNL3 H2AX MAGED1 TMPRSS3 TBL3 GALK1 EIF2B3 SCCPDH SLC25A13 RAD54B MRPL49 TBCD ATP5IF1 KIF2C POLA2 NOP10 CLNS1A RANGRF GFI1B ADA THSD1 ANKRD26 MSI2 PRDX3 AAAS ECT2 FIGNL1 TUBA1C CMAS TUBB4B DDX11 MRPL19 POLR3K POLD3 CTDSPL TYMS RPS2 H1-1 LLPH ALG14 TXNL1 SRSF6 BUB1B SET RNMT SLC35A4 ACADS MRE11 POLE2 H4C4 SRSF2 PAFAH2 CDK4 ELP4 TTK POMT1 HMGN5 NUTF2 NSL1 WDR73 TUT1 RNASEH2A EIF4E NOP16 RPL24 LRRC59 SORD SGO2 COPS4 DENR LIG3 GTF3C5 ATAD2 PPIE PI4K2B GATA1 PPIL3 FUS MRPL15 RFWD3 GEMIN5 SLC75A1 WDR77 NBN EIF3B EXOSC9 GOLT1B IDH2 CASKIN2 OBI1 ADGRG7 CDCA3 WDR18 LRRC40 SSBP2 HAT1 ALAD SHMT1 USP5 MPL WDR36 GART NLGN2 CENPA AP3S2 HNRNPC SMYD5 RPL36 HSP90AB1 SSR2 YARS1 PPAT ZC4H2 NCBP2 KIF24 E2F3 LSM2 PHGDH SELENBP1 DHX33 HLF NPM1 SLC43A3 DDX20 EXOSC5 PUS7 RPL32 PLSCR3 POLE3 DROSHA NCAPG2 MSH2 ZRANB3 RAD18 ADK KLHL22 UBE2E3 SAE1 THG1L GLIS2 SNRPG AMPD2 RSL1D1 JADE3 MUC13 SUCLG2 NAA50 TFB1M ORC6 ACACA ABCB4 H3C7 ABHD14A JMJD8 RCC2 RPL9 GMPS CCT5 PCCA ABCD3 MPRIP PIDD1 SNRPF PPIL1 SLC43A1 BMP1 GNL2 RPS26 PFKL BRCA2 ECE2 BTBD3 CACYBP MYCN ECI2 CDK6 PHB1 BRIX1 BAG2 PSMC6 HUS1 CBX3 EPRS1 PSMD5 CHCHD1 MECR RPS5 CEP68 LYAR NCAPG MRPS22 CNPY2 NHP2 ZNHIT6 CNBP NACA PRMT1 ABCF2 KIF15 SMARCC1 RFC4 MRPL2 NUP62 MCM6 DOHH PANK1 TMEM98 PASK ILF3 FADS1 CCT6A MSH6 MYBL2 CHAF1B CBX1 CRTAP SERBP1 STARD10 RBM3 CCDC34 GLB1L UBA2 NUDC TAF9 TLCD2 FKBP4 RFC3 HSPD1 CD34 ACSL3 CDC23 DKC1 SSX2IP UEVLD PDGFRB NEK2 ALYREF HSPA9 EIF5A FN3KRP TADA2A MRPL36 LSM6 CENPH LSM3 GPAM TOE1 ELANE MACROH2A1 NAA40 POGLUT2 UMPS TRIP13 RAD54L IL12A DDX1 GTF2E2 GMNN POLR2F EIF3L CHCHD4 AIMP2 LSM7 ASRGL1 PABPC4 PPIF NDUFAB1 TSEN2 AURKA CCNA2 H2BC9 GLO1 SHQ1 ELP3 QDPR CBX5 CFDP1 PREP TFPI DTWD1 ISOC1 MYC FPGS EME1 RPL36A YWHAE MC5R STMN1 BRIP1 ERGIC1 ORC2 CINP DIS3 METTL1 H2BC14 CDCA5 NUP155 PMF1 IPO11 TSR2 PTDSS2 FAM162A MTHFD2L FBL HADH TIA1 CDT1 PITRM1 AATF TCP1 BEX3 H2AC4 MCM7 ASPM DYRK3 CDCA7 HJURP EIF2A CIT CCT2 RBP1 ERI1 MRPS28 MZT2B NDUFAF2 ATAD5 GYPC CNOT9 NUP93 AARSD1 PCGF3 GLRX5 MEMO1 BIRC5 TMEM9 SMYD2 CDC7 EXOSC7 ENG RPL35 CTSG USP1 TBC1D19 GTPBP10 GTF3C6 MCM10 PTK7 ADH5 RABIF RPP30 CENPM NASP TUBA1B NUCLEOLIN RAB38 HOXA9 RPA2 ESPL1 EIF4H PIMREG PPP5C DIMT1 SNRPD3 SUPT16H EXOSC8 POLR2D CLPP NANP CCDC14 PEX7 SAMD14 NUP37 RPP38 PARN BOLA3 WDR55 NOC4L TACC3 DCTD XRCC6 SKP1 MCM8 PYGM EMILIN1 LMO2 RRS1 ASH2L POLE ADGRL2 KIF20B MRPL51 PRC1 POLA1 HIKESHI SOX4 WDR5 AASDHPPT DARS1 RUVBL2 NUDT19 ANLN RAD51 E2F8 GRIA3 AIFM1 ILF2 EEF1E1 NT5DC2 PDK3 SLC25A1 SLC25A17 RPS18 GINS2 CDK1 PSMD1 FUNDC2 IQGAP3 SRM SLC35D3 SMN1 CAPN5 ATP5MC2 PSMD6 CCNF H2AC15 BPHL PPIA MMP7 NDUFAF4 HDAC2 PPA1 RAMP1 CENPI RFC2 H4C16 CKAP2L USP10 HNRNPR NUDCD2 IPO5 DNAJC11 SLC19A1 RAD1 MRPL37 EGFL7 SMARCB1 CD93 RPL14 TIMM50 TARDBP PRPF31 POLD2 RPS3 MPHOSPH6 PRIM2 MYBBP1A NUP133 CENPK BCKDHB NDUFV1 STK16 RPL10A ANP32B CCDC8 DERA PPIC TRAP1 ZWILCH MRPS18B SERPINF1 ZNRD2 ATPAF2 CCT8 PPIH CTNNAL1 FASTKD4 MYB PSMG1 TCERG1 TMX2 RIPOR1 NDUFA12 CDC16 FEN1 SKIC8 HELLS OSBPL1A ZWINT UBR7 CHTF18 THRA LARP7 PGRMC2 NUFIP1 PLPP3 SGF29 IDH3G DARS2 RBBP7 NUDCD1 PSAT1 EXOG NIPSNAP1 RRP15 INCENP CDCA8 COXFA4 NDUFV2 NEIL3 H4C2 UBFD1 SNRPD1 DYNC2I2 TM7SF3 MTR PDRG1 ANGPT1 TBC1D31 WEE1 FANCD2 QSER1 LAS1L PBK JADE1 MRPL48 RPL7 THUMPD1 POP1 BRD3 AK2 TWNK ZC3H7B RPL41 SNRPD2 SLC18A2 RPL31 ST7 ZBED4 LMAN1 YARS2 KYAT3 OTUD6B MRPL24 REPIN1 P2RX1 DPH6 CCT3 MPO IFRD2 BPNT2 SLC35A1 H3C1 KATNAL1 CDK19 RRN3 LRRC49 RNPS1 FUT8 MFSD2B KCTD1 ZBED3 IPO9 TFDP1 CHAF1A CFAP20 GTF2H3 VDAC3 STARD4 CDC6 RRAGB THOC7 EXOSC1 SELENOI AFAP1L1 PEBP1 MCM2 TMEM205 GRB10 VDAC1 ALG8 SND1 PPID PRPF19 ELP2 MRPL23 WDR75 RPF2 WDHD1 XPO5 CHEK1 PSMG2 NMRAL1 EIF2B1 MTG1 GPRASP3 CKS1B COX5B TAF1D ACAT1 PFAS APOOL TEX9 PPP1R7 NOP56 IPO7 ARPP19 MRPL45 WDR76 CENPN GINS4 GMPR CASP2 ALDH6A1 GSPT1 TMEM41A SRRT UHRF1 NUP107 CDC20 SUCLG1 TRMT1 CMTM7 SEC61A2 HNRNPAB E2F7 SNRPA1 DTL FASTKD2 NOLC1 NDC1 SCARF1 PPM1F C1QBP GRWD1 PTGR1 TTC27 WWC2 CCNB1 SMARCAD1 H2AC25 RHOBTB3 POLQ BCS1L ECHDC1 G3BP1 HIBADH GTPBP8 PAICS TOMM70 IVD ERH H2AC21 RPL22 MRPL35 AURKB KIF20A TIE1 GPRASP2 BLM TUBE1 G2E3 MYCT1 ADGRA3 RPAP3 TK1 QTRT2 KARS1 RBM14 RPL3 HES6 GSTZ1 GET1 DYNLL2 CAMTA1 CIBAR1 DSN1 SRSF1 PES1 NME4 RRM1 ADSL SPAG5 PA2G4 MRPS17 SSBP1 THYN1 SIVA1 EEF2K COPS3 DDX56 GUF1 CDC25A DAPP1 SLC68A1 ATIC UTP6 SLC22A3 POLR2H UBE3D SMAD5 MED18 RIDA BUB1 POLR2L RCC1 TIMM23 EIF3I HIRIP3 SGO1 TSPAN4 HMGA2 NOP58 RANBP1 PSMA5 SSRP1 IQGAP2 BAHCC1 WDR12 RPS3A STRAP PRODH RDX PHF14 UQCC1 NUP188 RSL24D1 YIF1B ZRANB2 E2F6 CTPS1 NUCKS1 TOMM40 RPL39 MTF2 DTYMK RBMX PRTN3 MAD2L1 PTMA ATAD3A GAR1 H4C3 NAXE MELK RAN PSMA4 TSLIG3B SUV39H1 AGPAT5 FLNB FANCA MLH1 PSMD7 PSMD12 FKBP9 DRG1 SHCBP1 IMPDH2 HAUS2 XPC BCAP29 STIL RAD50 ANAPC1 CKAP2 CETN3 HIBCH CLYBL LIG1 PHB2 NAF1 MLEC TRIM27 TROAP NIFK PCK2 MESD DKKL1 TFDP2 NDUFS3 EZH2 BOD1 TRIP6 SF3B3 SMO PPP1R9A HDGF ASF1A RPS12 MS4A3 TOMM20 MRPS27 FANCB TSN ARMCX1 DCUN1D1 HAUS1 PDSS1 METTL6 GINS1 PRMT7 IMPA2 ELOVL6 DUS4L CTR9 E2F1 NUF2 MORF4L2 NYNRIN SHANK3 MCM3 BRCA1 URB2 CASP7 APEX1 NOMO1 HDDC2 MIX23 RABGGTB SLC25A27 PHF5A H2BC3 EIF2S1 NSD2 POC1A NME1 NAA38 NUP43 POLR3E NME6 H1-5 LAGE3 ARMCX6 LANCL1 MLKL SRSF7 ERCC6L EXO1 SMYD3 HSP90AA1 PFKM GNL3 RUVBL1 CDCA7L ADI1 NDUFA9 CDK2 FOXRED2 RCL1 ALDH7A1 UCHL5 ZFAND1 PWP1 INTS2 PYCR3 AMD1 MRPL11 DNMT1 AMZ2 NME7 FADS2 MCM5 MRPL50 SUMO3 SMPD4 KRTCAP2 HMGB1 CCT7 DDB1 SPC24 ENY2 PGRMC1 DZIP3 U2AF1 IDH3A THOC3 FZD6 EFTUD2 CLN6 CDCA2 COMMD3 CENPE RPP14 AKAP1 RARS1 DHCR24 ARHGAP32 EIF1AX XK USP14 MMACHC TOPBP1 GLOD4 EXOSC2 TDP2 CILK1 POLDIP2 POP4 HNRNPA1 TRIM37 PRDM5 DHFR RAD51B SUPT3H RRP1B FBXO21 LYRM4 MTX2 NFYA ERG PARK7 SUMO2 KRT18 ACY1 RPL15 ADSS2 MRPL13 ADGRG1 DUT YBX3 KIT GABARAPL1 TIMM10 ELP1 GATA2 TSC22D1 ZMYND19 DPY30 TMEM97 CEP78 PELP1 DECR1 ANKRD13A PRPS1 CACNB2 POLR1B PSMC5 TIMCC RPS17 SRP68 CHEK2 NOP2 PLRG1 TPX2 COPS5 SLC39A11 ATP5PO MTCH1 NCAPD2 MTFR2 KNTC1 TUBA4A TIPIN LRRCC1 HMGB3 IDH3B PTPA IMP3 SYCE2 SPNS2 PRIM1 ANKRD28 ITGA2B MAGOH NUP205 PRRG4 PPAN MRPS30 OLA1 PLK4 RCOR2 BCL7C G6PC3 XPOT PCTP KIF4A NSUN2 H3C8 BANF1 HAUS4 CENPF ZC3HAV1L GNPAT KNL1 CENPC HSPE1 CDC45 RPL11 EBNA1BP2 LANCL2 H3C4 ATP5MC1 BIVM OCRL RPLP1 CUL7 PLCB4 MAT2A NR1I3 FANCI FAM185A PHPT1 NUDT5 TCEAL9 ADGRL4 MTIF3 MIF CASD1 NUDT21 ETFB RIOK2 AQP1 SFXN1 MTHFD1

Column: NIHMS455856-supplement-3.xls-SP_downregulated-Unnamed_1
Caption: under-expressed genes for each of the main eleven lineages, compared to all other lineages (**Supplementary Table 2**)
Genes (154): PTPRC SAMHD1 UBLCP1 TK2 MYO9B ZSWIM6 KLF2 CYTIP YPEL5 TBC1D1 NABP1 CAP1 MAP3K8 SLA EDEM1 SGK1 NFKBIA ZFP36 KLF6 DOCK2 SYVN1 STIM2 TMEM184B GMIP LRP10 ITGB2 MSN CYBA BTG1 SIPA1L2 TAPBP KLF3 JUND PBXIP1 MPZL3 DENND1C PLK3 ABTB2 IRF2 MAN2A1 WIPF1 APBB1IP ARHGAP25 DHX40 PELI1 RARA IRF1 MAP3K2 ITPR2 GAB3 IFIT3 ZBP1 TMSB4X CDC42SE1 NAB2 BTG2 COTL1 REL NR4A1 WSB2 CYRIB CD53 SKIL SH3BGRL3 POLM ZC3HAV1 NFKBIE KLF7 TNFAIP3 PDLIM2 IER5 CBL KPNA4 LCP1 NFATC1 TMEM62 FGD3 SLC37A3 TGFBR2 NPTN CARD6 WDR44 SSH2 RGS14 KLF13 SYTL3 PIK3R5 PHF1 TTLL3 NEDD9 RELB CRTC2 RAB19 PTK2B PICALM PXK PDLIM5 NFKBID ZNFX1 VASP MAP3K14 FAS ZHX2 ZFP36L1 CPEB4 CYTH1 PARP14 NOD1 TMEM9B STAT1 SHISA5 ANKRD44 FOXJ2 MRTFA NFKB2 LENG9 BCL2L11 PRKX CD52 BCL3 BTNL2 SP100 TAGAP NCOA3 IQGAP1 PRKCB SORL1 ISG15 AKNA IRF7 SAMD9L STK40 MCL1 PITPNM1 UCP2 RBMS1 DOP1B CDKN1B PEDS1 CD82 GPSM3 EFEMP2 TIPE2 STK17B TPM4 PLEKHG2 STRA6 UBE2H PARP9 ARHGAP30 CHD7 CAMTA2 NFKBIZ CAST

Column: NIHMS455856-supplement-12.xlsx-Supplementary_Table_11_chip-Unnamed_2
Caption: determined position weight matrices (PWMs)31-32; and (4) genes with published ChIP-Seq or ChIP-chip data (**Supplementary Table 11**)
Genes (80): CDX2 ESRRB GTF2B MEIS1 PPARGC1A ZZZ3 REST KLF1 SP1 FOSL2 RELA FOS FOXP2 POU2F2 TAL1 SRF E2F6 NELFE ZNF263 HSF1 NRF1 NFYA IKZF1 AR ATF3 NF1 FOXA2 FOXO1 ZFX NANOG HEY1 PBX3 ETS1 CEBPA STAT2 NFYB TAF1 FOXA1 SMAD1 EGR1 RXRA SPI1 BHLHE40 BCL11A XRCC4 HNF4A SIX5 STAT6 MAX FOXA3 ZBTB33 JUND SREBF1 E2F1 E2F4 BATF STAT1 TCF3 PPARA NR2C2 TP53 YY1 CEBPB GATA2 KLF4 SOX2 TCF7L2 NFE2 IRF4 ZNF274 ERAL1 BCL3 STAT3 MYCN STAT4 SREBF2 TCF12 GATA1 NR1H2 EBF1

Column: NIHMS455856-supplement-12.xlsx-Supplementary_Table_11_chip-Unnamed_3
Caption: determined position weight matrices (PWMs)31-32; and (4) genes with published ChIP-Seq or ChIP-chip data (**Supplementary Table 11**)
Genes (88): TCF7L2 NR2C2 EGR1 MEIS1 PBX3 TAF1 ESRRB JUN SPI1 FOSL2 STAT4 ZBTB33 MAX NR1H2 STAT6 SREBF2 SIX5 STAT2 BCL3 AR FOS E2F6 ZZZ3 NR3C1 NF1 CDX2 TP53 HNF4A FOXP2 GATA2 GTF2B BHLHE40 PPARA NELFE POU2F2 REST KLF1 TCF12 XRCC4 ATF3 GATA1 SP1 CEBPA KLF4 HEY1 NRF1 CEBPB MYCN NFYA FOXA1 IRF4 RXRA FOXA2 FOXO1 TFAP2C ZFX HSF1 BATF NANOG ZNF274 SMAD1 ETS1 BCL11A TFAP2A FOXA3 YY1 TAL1 E2F4 PPARGC1A EBF1 STAT1 GTF3C2 SREBF1 JUND POU5F1 ERAL1 IKZF1 NFYB ZNF263 RELA TCF3 SRF PAX5 E2F1 MYC STAT3 SOX2 NFE2
